Paper: PMC12249049
Source: Rummagene, which extracts columns of genes from supplementary tables. Genes are given as human symbols even where the study used another organism, and not in the table's order.

Column: cells-14-00976.nxml-Table_3-Gene
Genes (12): DHDDS, DYDC2, GCNT4, GLB1L2, RNF123, SACK1H, SPINK8, SPON2, TMEM236, TNIP3, TRMT9B, ZSCAN1

Column: cells-14-00976.nxml-Table_4-Gene
Genes (59): ABCA1, ARHGAP10, ARPP19, CA10, CBLN3, CD177, CEP112, CES4A, CIDEA, CORO6, EPHA10, FAM91A1, FASN, FEZF1, FTH1, GABRR2, KCNJ12, MAMDC2, MRC1, MTHFD2L, MVD, MYO15A, NRBP2, NRG1, NRXN3, OR3A2, P2RX6, PDGFD, PDZD7, PITX1, PLA2G4C, PLEKHD1, PPEF1, PRCD, RCN1, RGS11, SCN1B, SCN4B, SEC14L5, SHOX2, SIX1, SLC9A2, SMPD3, SPHKAP, SRD5A1, STAC2, STUM, SYT2, TBX5, TCP11L1, TMEM151B, TMEM38A, TNIP3, TP53TG5, TRIM17, TWIST1, VAMP1, VWA7, WNT3

Column: cells-14-00976.nxml-Table_5-Gene
Genes (84): ACP2, ADAM11, AHNAK2, ANGPTL2, ARHGAP42, ARHGEF2, ATP11C, BCL2, BCL2L11, CES4A, CIDEA, CLEC2L, CORO6, DSE, EPHA10, EZR, F7, FEZF1, G3BP1, GABPA, GABRR2, GMNN, GNA13, GPR171, GRAMD2B, GSTZ1, GXYLT1, HMGN5, HR, IL17RB, IQANK1, ITGB8, KAZN, KCNC3, KIF12, LAPTM4A, LDLRAD4, MAP7D3, MECR, MVD, MYO15A, NAPA, NEFM, NRBP2, NRG1, NUDT18, NUP93, NXPH4, P2RX6, PARD3, PCYOX1L, PDZD7, PHOSPHO1, PLBD2, PLEKHD1, PLEKHF2, PPP4R2, PTAR1, RANBP3L, RCN1, RHOBTB3, RIT2, SCN1B, SCN4B, SEC14L5, SLC30A3, SLC38A2, SLC39A12, SLC5A3, SLFN11, SMIM10L2B, STAC2, STOX1, SYT2, TGFBR3, TIMM23B, TMEM163, TOPORS, UPK1B, USP53, VAMP1, VIPR1, YAP1, ZSCAN1

Column: cells-14-00976.nxml-Table_6-Gene
Genes (16): ANGPT2, CEMIP, FCGR2B, GAS1, MARCO, MRC1, NPAS4, OSR1, PKP2, RIPOR3, S100P, SLC16A12, SPTLC3, STRA6, STUM, TMEM163

Column: cells-14-00976.nxml-Table_7-Gene_ID
Genes (16): ALDOA, ARRB2, DYSF, FLOT2, FTH1, GNG5, GPR27, GRN, INSL3, MTSS1, OSCAR, PFKFB3, PRKD2, SLC26A8, TACSTD2, TDRD9

Column: cells-14-00976.nxml-Table_7-Gene
Genes (17): ALDOA, ARRB2, DYSF, FLOT2, FTH1, GNG5, GPR27, GRN, INSL3, MTSS1, OSCAR, PABPC1, PFKFB3, PRKD2, SLC26A8, TACSTD2, TDRD9
